Paper: PMC7059764
Gene lists read by software from the paper's tables and supplementary files (Rummagene). Names were converted to human gene symbols, whatever the organism studied; row order is not kept.

Column: fphar-11-00160.nxml--Gene
Caption: with disease phenotypes have been identified, with missense mutations for these channelopathies given in **Table 3**  Voltage-gated ion channel (VGIC) countercharge S1–S3 mutations identified in human disease phenotypesSCN1ASCN2ASCN4ASCN5AKCNQ1KCNH2KCNA1
Genes (7): KCNA1, KCNH2, KCNQ1, SCN1A, SCN2A, SCN4A, SCN5A
